Source: Rummagene, which extracts columns of genes from supplementary tables. Genes are given as human symbols even where the study used another organism, and not in the table's order.

Genes (8): CD27, CD19, TBX21, CXCR3, SDC1, CD38, CR2, CXCR5
Column: Table_1.docx-0-Immunomarker
Caption: at RT for 20 min. All detailed information on the antibodies is provided in **Supplementary Table S1**  Antibodies used in flow cytometry analysis  Click here for additional data file

Paper: PMC8977450
